Source: Rummagene, which extracts columns of genes from supplementary tables. Genes are given as human symbols even where the study used another organism, and not in the table's order.

Genes (20): NUCLEOLIN, CLU, TP53, KRAS, XIAP, EGFR, RAF1, GRB2, PKN3, CXCL12, PLK1, YAP1, HRAS, STAT3, STMN1, VEGFA, PRKCA, HIF1A, EIF4E, AR
Column: main.nxml-Table_2-Unnamed_4

Paper: PMC11264197
